Paper: PMC4404347
Gene lists read by software from the paper's tables and supplementary files (Rummagene). Names were converted to human gene symbols, whatever the organism studied; row order is not kept.

Column: pone.0121314.s003.xlsx-Table_A-CD
Caption: in 1492 human and 1296 mouse experimentally verified proteins (Table A and B in **S2 File**)  CSPA validated surfaceome proteins.Excel file containing all human and mouse surfaceome proteins in two tables and an additional table with all identified N-glycopeptides. A. List of 1492 human surfaceome proteins and their annotation. B. List of 1296 mouse surfaceome proteins and their annotation. C. List of 13942 mouse and human derived N-glycopeptides, including identified modified form.(XLSX)  Click here for additional data file
Genes (196): ABCB1 ACE ADAM10 ADAM8 ADGRE2 ALCAM ANPEP ATP1B3 BCAM BSG BST1 BST2 BTLA CCR4 CCR7 CD101 CD109 CD14 CD151 CD160 CD163 CD164 CD180 CD19 CD2 CD200 CD22 CD226 CD244 CD27 CD274 CD276 CD28 CD302 CD33 CD34 CD36 CD37 CD38 CD4 CD40 CD40LG CD44 CD46 CD47 CD48 CD5 CD53 CD55 CD58 CD59 CD6 CD63 CD68 CD69 CD7 CD70 CD72 CD74 CD80 CD82 CD83 CD84 CD86 CD96 CDCP1 CDH1 CDH2 CDH5 CEACAM6 CEACAM8 CR1 CR2 CSF2RA CSF2RB CXCR1 CXCR3 CXCR5 DPP4 ENPEP ENPP3 ENTPD1 ERBB2 F11R F3 FAS FCAR FCER2 FCGR1A FCGR3B FCRL5 FGFR1 FGFR2 FGFR3 FGFR4 FLT3 FZD4 GGT1 GP5 ICAM1 ICAM2 ICAM3 ICOSLG IFNGR1 IGF1R IGF2R IGSF8 IL17RA IL18R1 IL1R2 IL2RB IL2RG IL3RA IL4R IL5RA IL6ST IL7R INSR ITGA1 ITGA2B ITGA5 ITGA6 ITGAE ITGAV ITGB1 ITGB2 ITGB3 ITGB4 JAG1 JAM2 KIT KLRB1 L1CAM LAIR1 LAMP1 LAMP2 LAMP3 LEPR LIFR LRP1 LY9 MCAM MELTF MME MRC1 MRC2 MSR1 MST1R NCAM1 NCR3 NECTIN1 NECTIN2 NECTIN3 NRP1 NT5E PDCD1 PDCD1LG2 PECAM1 PLAUR PLXNC1 PRNP PROM1 PTGDR2 PTGFRN PTPRC PTPRJ PVR SELL SELP SELPLG SEMA4D SEMA7A SIGLEC1 SIGLEC5 SIGLEC6 SIGLEC7 SIRPB1 SIRPG SLAMF1 SLAMF7 SLC44A1 TFRC THBD THY1 TLR1 TLR2 TLR3 TLR4 TLR9 TNFRSF11A TNFRSF13B TNFRSF17 TNFRSF1A TNFRSF8 TNFRSF9 VCAM1

Column: pone.0121314.s003.xlsx-Table_A-ENTREZ_gene_symbol
Genes (1424): A2M A4GALT AARS1 ABCA1 ABCA2 ABCA5 ABCA7 ABCA8 ABCB1 ABCC1 ABCC2 ABCC4 ABCC5 ABI3BP ACAA1 ACE ACHE ACKR3 ACP2 ACTB ACTN1 ACTN4 ACVR1 ACVR2A ACVR2B ADAM10 ADAM12 ADAM15 ADAM17 ADAM19 ADAM22 ADAM8 ADAM9 ADAMTS15 ADAMTSL4 ADCY3 ADCY6 ADCY7 ADCY9 ADGRA2 ADGRA3 ADGRE2 ADGRE3 ADGRF1 ADGRF5 ADGRG1 ADGRG2 ADGRG6 ADGRL2 ADGRL4 ADORA1 ADRA2A ADRA2C ADRB2 AEBP1 AGPS AGRN AGTR1 AGTR2 AHSG AKAP11 ALCAM ALPL ALPP AMBP AMIGO1 AMIGO2 ANGPT1 ANGPTL1 ANGPTL2 ANGPTL4 ANO5 ANO6 ANO9 ANPEP ANTXR1 AOC3 APCDD1 APLF APLNR APLP1 APLP2 APMAP APOB APOD APOH AQP1 AREG ARSB ARSF ARSL ASAH1 ASIC1 ASPH ASPN ATF6B ATG9A ATL1 ATP1A1 ATP1A3 ATP1B1 ATP1B2 ATP1B3 ATP6AP1 ATP6V0A1 ATP6V0A2 ATRAID ATRN ATRX AXL B3GLCT B3GNT2 B4GALT3 B4GALT5 BACE1 BCAM BCAN BCHE BDNF BGN BIRC6 BMP1 BMPR2 BPNT2 BRI3BP BSCL2 BSG BST1 BST2 BTD BTLA BTN2A1 BTN3A3 C11orf24 C1QTNF2 C1orf159 C3 C4A C4BPA C4BPB C6orf120 CA12 CACHD1 CACNA2D1 CACNA2D2 CACNG6 CADM1 CADM2 CADM3 CADM4 CALCRL CALR CALU CANT1 CANX CAPNS1 CASD1 CASP7 CCDC126 CCDC80 CCR4 CCR7 CCT4 CD101 CD109 CD14 CD151 CD160 CD163 CD164 CD180 CD19 CD1B CD1C CD1D CD2 CD200 CD200R1 CD22 CD226 CD244 CD27 CD274 CD276 CD28 CD302 CD33 CD34 CD36 CD37 CD38 CD3D CD3G CD4 CD40 CD40LG CD44 CD46 CD47 CD48 CD5 CD53 CD55 CD58 CD59 CD6 CD63 CD68 CD69 CD7 CD70 CD72 CD74 CD79A CD79B CD80 CD82 CD83 CD84 CD86 CD96 CDC50A CDC50B CDCP1 CDH1 CDH10 CDH11 CDH13 CDH15 CDH17 CDH19 CDH2 CDH3 CDH4 CDH5 CDH6 CDH8 CDH9 CDON CDSN CEACAM1 CEACAM6 CEACAM8 CELSR1 CELSR2 CELSR3 CEMIP2 CERCAM CERS2 CERS6 CES1 CFH CGN CHGA CHL1 CHPF2 CHRNA3 CHST11 CHST12 CHST3 CHST6 CHST7 CHSY3 CLCA2 CLCN2 CLCN6 CLDN12 CLDND1 CLEC12A CLEC14A CLEC1A CLEC1B CLEC2B CLEC2D CLEC5A CLMP CLN3 CLN5 CLPTM1 CLPTM1L CLTC CLU CMKLR1 CNNM2 CNNM3 CNNM4 CNR2 CNTFR CNTN1 CNTN3 CNTNAP1 CNTNAP2 COL11A1 COL12A1 COL14A1 COL1A1 COL1A2 COL26A1 COL2A1 COL3A1 COL5A1 COL5A2 COL5A3 COL6A1 COL6A2 COL6A3 COL6A5 COL6A6 COL7A1 COLEC12 COLGALT1 COLGALT2 CP CPD CPM CPQ CPVL CPZ CR1 CR2 CRB2 CREG1 CRELD2 CRIM1 CRLF1 CRLF2 CRTAP CSF1 CSF2RA CSF2RB CSPG4 CSPG5 CTNS CTSA CTSC CTSD CTSK CTSL CTSV CXADR CXCL16 CXCR1 CXCR3 CXCR5 CYBB CYSLTR1 CYTH1 DAG1 DBH DCBLD1 DCBLD2 DCHS1 DCN DCT DDR2 DGCR2 DISP2 DKK3 DMTF1 DMXL2 DNASE1L1 DNER DPEP1 DPP4 DPP7 DPY19L4 DSC2 DSG2 DYNC2H1 ECE1 EDEM3 EDNRA EEF1A1 EEF1D EFCAB14 EFEMP1 EFNA1 EFNA4 EFNA5 EFNB1 EFNB2 EFNB3 EGFR ELANE ELAPOR2 ELFN1 ELFN2 ELOVL4 ELOVL6 EMB EMC1 EMILIN1 EMILIN2 EMP1 EMP2 EMP3 ENG ENO1 ENPEP ENPP1 ENPP3 ENPP4 ENTPD1 ENTPD2 ENTPD7 ENTREP3 EOGT EPCAM EPDR1 EPHA1 EPHA2 EPHA3 EPHA4 EPHA5 EPHB1 EPHB2 EPHB3 EPHB4 EPX ERAP1 ERAP2 ERBB2 ERBB3 ERGIC2 ERLIN1 ERMP1 ERO1A ERO1B ESAM EVI2A EXTL2 EXTL3 F11R F13A1 F2 F2R F2RL3 F3 F5 FAM171A1 FAM171A2 FAM174A FAM174B FAM20B FAM234A FAM234B FAP FAS FAT1 FAT3 FAT4 FBLN2 FBN1 FBN2 FCAR FCER2 FCGR1A FCGR2A FCGR2B FCGR3A FCGR3B FCGRT FCRL2 FCRL3 FCRL5 FCRL6 FGA FGB FGFR1 FGFR2 FGFR3 FGFR4 FGFRL1 FGL2 FICD FKBP10 FKBP14 FKBP7 FKBP9 FKRP FKTN FLG2 FLNA FLRT1 FLRT2 FLT1 FLT3 FLT4 FN1 FNDC5 FOLR1 FRAS1 FREM2 FSTL1 FZD4 GAA GABRA2 GABRB3 GALNS GALNT1 GALNT11 GALNT17 GALNT5 GAPDH GAPDHS GBA1 GDF15 GDPD5 GFRA1 GFRA2 GGCX GGT1 GGT5 GGT7 GLA GLB1 GLCE GLG1 GLMP GLT8D1 GLT8D2 GMPPB GMPS GNPTAB GNPTG GNS GOLIM4 GOLM1 GOLM2 GP5 GPC1 GPC4 GPC5 GPI GPM6B GPNMB GPR107 GPR132 GPR155 GPR174 GPR176 GPR39 GPR65 GPRC5A GREM1 GRIA2 GRID1 GRIK3 GRN GUSB GXYLT1 GZMH HEG1 HEPACAM HEPACAM2 HEXA HEXB HFE HGSNAT HHIP HHLA2 HLA-A HLA-B HLA-C HLA-DPA1 HLA-DPB1 HLA-DQA1 HLA-DQA2 HLA-DQB1 HLA-DQB2 HLA-DRA HLA-DRB1 HLA-DRB3 HLA-DRB4 HLA-DRB5 HLA-E HLA-F HMCN1 HNRNPK HNRNPU HP HPX HS2ST1 HS6ST1 HSD11B1 HSD17B2 HSP90AA1 HSP90AB1 HSP90B1 HSPA13 HSPA8 HSPD1 HSPG2 HTR1D HTR2B HYAL2 HYOU1 ICAM1 ICAM2 ICAM3 ICAM5 ICOSLG IDH2 IFI30 IFNAR1 IFNAR2 IFNGR1 IGDCC4 IGF1R IGF2R IGFBP3 IGLON5 IGSF1 IGSF3 IGSF8 IKBIP IL10RA IL10RB IL13RA1 IL13RA2 IL17D IL17RA IL17RB IL17RD IL18R1 IL1R1 IL1R2 IL1RAP IL27RA IL2RA IL2RB IL2RG IL36R IL3RA IL4R IL5RA IL6ST IL7R INHBE INSR INTS12 ISLR ITFG1 ITGA1 ITGA10 ITGA11 ITGA2 ITGA2B ITGA3 ITGA4 ITGA5 ITGA6 ITGA7 ITGA8 ITGA9 ITGAE ITGAL ITGAM ITGAV ITGAX ITGB1 ITGB2 ITGB3 ITGB4 ITGB5 ITGB6 ITGB7 ITGB8 ITIH2 ITM2B ITPR1 ITPR3 ITPRIP JAG1 JAG2 JAM2 JAM3 JAML KCNA3 KCNE3 KCNH2 KCNK17 KIAA0319L KIAA1549 KIDINS220 KIR2DL3 KIR2DL5A KIR2DS1 KIR2DS4 KIR3DL1 KIRREL1 KIT KITLG KLRB1 KLRC1 KLRF1 KLRG1 KNG1 KRT1 L1CAM LAIR1 LAMA1 LAMA2 LAMA3 LAMA4 LAMA5 LAMB1 LAMB2 LAMB3 LAMC1 LAMC2 LAMP1 LAMP2 LAMP3 LDLR LEMD2 LEPR LGALS3BP LGMN LIFR LILRA1 LILRA5 LILRB1 LIPA LIPG LMAN2 LMAN2L LMBRD1 LMBRD2 LMF2 LMNA LNPEP LOX LOXL4 LPAR5 LRFN1 LRP1 LRP10 LRP11 LRP12 LRP1B LRP2 LRP4 LRP5 LRPAP1 LRRC15 LRRC25 LRRC32 LRRC4B LRRC8A LRRC8B LRRC8C LRRN1 LRRN4CL LSAMP LTB LTB4R LTBP1 LTBP3 LTBR LTF LUM LY6K LY75 LY9 LYPD3 LZTFL1 M6PR MAN2A1 MAN2A2 MAN2B1 MAN2B2 MARCKS MBTPS2 MCAM MCEMP1 MCOLN1 MDGA1 MEGF8 MELTF MERTK MET METTL9 MFAP3 MFAP3L MFAP4 MFAP5 MFGE8 MFNG MFSD8 MGAT4B MGAT5 MGAT5B MIA3 MICA MICB MILR1 MINPP1 MME MMGT1 MMP13 MMRN1 MOXD1 MPHOSPH9 MPO MPZ MPZL1 MPZL2 MR1 MRC1 MRC2 MRGPRF MS4A1 MSLN MSR1 MST1R MUC16 MUC4 MXRA5 MXRA8 MYH9 MYL6B MYOF MYORG NAAA NAALADL2 NAGA NAGLU NAGPA NAV2 NCAM1 NCAM2 NCEH1 NCLN NCOR2 NCR3 NCSTN NECTIN1 NECTIN2 NECTIN3 NEGR1 NELL1 NEMP1 NEO1 NEU1 NFASC NID2 NKTR NLGN1 NLGN2 NLGN4X NMUR1 NOCT NOMO3 NOP56 NOTCH1 NOTCH2 NPC1 NPR1 NPR2 NPR3 NPTN NPTX1 NPTX2 NPY1R NRCAM NRP1 NRP2 NT5E NTM NTN3 NTNG1 NTRK1 NTRK2 NTRK3 NTSR1 NUP210 NXF2 NXPH4 OGFOD1 OGN OLFM1 OLFML2A OLFML2B OLFML3 OLR1 OPCML ORM1 OSCAR OSMR OSTM1 P2RX1 P2RX4 P2RX7 P2RY10 P2RY11 P2RY8 P3H1 P3H4 P4HA1 P4HA2 PA2G4 PACC1 PANX1 PARM1 PBXIP1 PCBP2 PCBP3 PCDH1 PCDH15 PCDH17 PCDH18 PCDH19 PCDH20 PCDH7 PCDH9 PCDHA10 PCDHA11 PCDHA6 PCDHGA12 PCDHGA8 PCDHGA9 PCDHGB1 PCDHGB4 PCDHGB5 PCDHGB7 PCDHGC3 PCDHGC5 PCYOX1 PDCD1 PDCD1LG2 PDE4B PDGFRA PDGFRB PEAR1 PECAM1 PFN1 PGAP1 PGAP6 PHB2 PI16 PIEZO1 PIEZO2 PIGG PIGN PIGS PIGT PILRA PKD2 PKHD1L1 PKM PLA2G3 PLA2R1 PLAT PLAU PLAUR PLBD1 PLBD2 PLD3 PLD4 PLOD1 PLOD2 PLOD3 PLP2 PLPP1 PLPP2 PLPP3 PLTP PLVAP PLXDC1 PLXNA1 PLXNA2 PLXNA3 PLXNA4 PLXNB1 PLXNB2 PLXNB3 PLXNC1 PLXND1 PMEL PMEPA1 PNPLA6 PODXL PODXL2 POFUT2 POFUT4 POGLUT3 POMK POMT1 POMT2 PON1 PON2 POPDC1 POSTN PPIAL4A PPIB PPM1L PPT1 PPT2 PRELP PRF1 PRG2 PRKCSH PRNP PROCR PROM1 PROM2 PRRC2C PRSS23 PRSS35 PSAP PTAFR PTBP1 PTCH1 PTGDR2 PTGER2 PTGER3 PTGFRN PTGIR PTGS2 PTK7 PTPRA PTPRB PTPRC PTPRD PTPRF PTPRG PTPRJ PTPRK PTPRM PTPRQ PTPRS PTPRZ1 PTTG1IP PVR PXDN QSOX1 QSOX2 RAB5C RAET1G RALY RAMP3 RCN1 RCN3 RECK RELL1 RERG RET RFNG RHBDF2 RNF13 RNF130 RNF149 ROBO1 ROR1 ROR2 RPL17 RPL18 RPL19 RPL21 RPL27A RPL28 RPL3 RPL32 RPL35 RPL35A RPL37A RPL9 RPLP2 RPN1 RPN2 RPS15A RPS23 RSL1D1 RTN4 RTN4R RYK RYR3 S1PR1 S1PR2 S1PR3 S1PR4 S1PR5 SCAP SCARA3 SCARA5 SCARB1 SCARB2 SCARF2 SCN2A SCN2B SCN4B SCN7A SCNN1D SDK1 SDK2 SEC22B SEL1L SEL1L3 SELL SELP SELPLG SEMA3A SEMA3C SEMA4A SEMA4B SEMA4C SEMA4D SEMA4F SEMA4G SEMA5A SEMA6B SEMA7A SERINC1 SERPINA1 SERPINA3 SERPINB2 SERPINE2 SERPINF1 SERPING1 SERPINH1 SERPINI1 SEZ6L2 SGCB SGCD SGCE SGCZ SIDT2 SIGLEC1 SIGLEC10 SIGLEC12 SIGLEC5 SIGLEC6 SIGLEC7 SIGLEC9 SIL1 SIRPA SIRPB1 SIRPG SLAMF1 SLAMF6 SLAMF7 SLC11A2 SLC12A2 SLC12A5 SLC12A6 SLC12A7 SLC12A9 SLC14A1 SLC15A2 SLC15A3 SLC15A4 SLC19A1 SLC19A2 SLC1A3 SLC1A4 SLC1A5 SLC22A16 SLC22A23 SLC22A4 SLC22A5 SLC23A2 SLC26A2 SLC26A5 SLC26A6 SLC29A1 SLC29A2 SLC29A4 SLC2A1 SLC2A13 SLC2A4 SLC2A5 SLC2A9 SLC36A4 SLC38A1 SLC38A12 SLC38A6 SLC38A9 SLC39A10 SLC39A14 SLC39A6 SLC39A8 SLC3A2 SLC43A1 SLC43A3 SLC44A1 SLC44A2 SLC44A5 SLC45A2 SLC45A4 SLC46A1 SLC4A2 SLC4A7 SLC5A1 SLC5A3 SLC60A1 SLC6A11 SLC6A14 SLC6A15 SLC6A2 SLC6A6 SLC6A8 SLC6A9 SLC7A1 SLC7A2 SLC7A5 SLC8A1 SLC8B1 SLC9A1 SLC9A7 SLC9A9 SLC9D1 SLCO2A1 SLCO3A1 SLCO4A1 SLCO4C1 SLIT2 SLIT3 SLITRK2 SLITRK3 SLITRK4 SLITRK6 SMO SMPD1 SMPDL3B SNRPD2 SORCS1 SORCS2 SORL1 SORT1 SPANXB1 SPPL2A SPPL2B SPRING1 SQOR SRSF3 SSR1 SSR2 ST14 ST3GAL1 ST3GAL4 ST3GAL5 ST3GAL6 ST6GALNAC3 ST8SIA4 STAB1 STEAP4 STIM1 STS STT3A STT3B SUCNR1 SUCO SULF1 SULF2 SUMF1 SUN1 SUN2 SUSD1 SUSD2 SUSD5 SV2A SYPL1 TACSTD2 TAGLN2 TBXA2R TCTN2 TEK TENM1 TENM2 TENM4 TF TFPI TFPI2 TFRC TGFB1 TGFBR2 TGFBR3 THBD THBS1 THBS2 THBS3 THSD1 THSD4 THSD7A THY1 TIE1 TIGIT TIMP1 TLL1 TLL2 TLR1 TLR2 TLR3 TLR4 TLR9 TM2D1 TM2D3 TM9SF1 TM9SF3 TMC7 TMED4 TMED7 TMED9 TMEFF1 TMEM106B TMEM106C TMEM131 TMEM131L TMEM132A TMEM132B TMEM132E TMEM156 TMEM179B TMEM181 TMEM200B TMEM245 TMEM248 TMEM25 TMEM259 TMEM26 TMEM63A TMEM63B TMEM63C TMEM87A TMEM87B TMEM9 TMEM94 TMIGD2 TMPRSS5 TMX3 TMX4 TNC TNFRSF11A TNFRSF11B TNFRSF13B TNFRSF14 TNFRSF17 TNFRSF1A TNFRSF21 TNFRSF25 TNFRSF8 TNFRSF9 TNFSF18 TNXB TOR1AIP1 TOR1AIP2 TOR1B TOR3A TPBG TPI1 TPP1 TPTE TRAP1 TRB TRHDE TRHR TRPC6 TRPV2 TSHR TSPAN1 TSPAN13 TSPAN14 TSPAN15 TSPAN18 TSPAN2 TSPAN3 TSPAN31 TSPAN33 TSPAN4 TSPAN6 TSPAN8 TSPAN9 TTC17 TTYH2 TTYH3 TUBA4A TUBB TUBB4B TUBB6 TXNDC15 TYR TYRO3 TYRP1 UBA1 UGGT1 UGGT2 UGT1A9 UGT8 ULBP2 ULBP3 UNC5A UNC5B UNC5C UQCRC2 UST VAMP5 VASN VCAM1 VCAN VDAC1 VDAC2 VEGFC VIM VIPR1 VNN1 VNN2 VSIR VSTM1 VSTM4 VTN VWF WDR13 WNT11 WNT5A WNT5B XRCC6 YBX1 YWHAQ ZC3HAV1 ZDHHC23 ZDHHC5 ZNF844 ZP4

Column: pone.0121314.s003.xlsx-Table_B-CD
Genes (164): ACE ADAM10 ALCAM ALK ANPEP ATP1B3 BSG BST1 BST2 CCR4 CCR7 CD101 CD109 CD14 CD151 CD163 CD164 CD180 CD19 CD2 CD200 CD22 CD226 CD24 CD244 CD27 CD274 CD276 CD28 CD302 CD320 CD33 CD34 CD36 CD37 CD38 CD4 CD40 CD44 CD47 CD48 CD5 CD53 CD6 CD63 CD69 CD72 CD74 CD80 CD82 CD84 CD86 CD93 CD96 CDCP1 CDH1 CDH2 CDH5 CR2 CSF1R CSF2RA CTLA4 CXCR5 DPP4 ENPEP ENPP3 ENTPD1 ERBB2 F11R F3 FAS FCER2 FCGR1A FGFR1 FGFR2 FGFR3 FZD9 GGT1 GP5 GP9 ICAM1 ICAM2 ICOSLG IGF1R IGF2R IGSF8 IL12RB1 IL17RA IL18R1 IL1R2 IL2RG IL3RA IL4R IL6R IL6ST IL7R INSR ITGA1 ITGA5 ITGA6 ITGAE ITGAV ITGB1 ITGB2 ITGB3 ITGB4 JAG1 JAM2 KDR KIT L1CAM LAG3 LAIR1 LAMP1 LAMP2 LIFR LRP1 LY9 MCAM MELTF MME MRC1 MRC2 MSR1 MUC1 NCAM1 NECTIN1 NECTIN2 NECTIN3 NRP1 NT5E PDCD1 PDCD1LG2 PECAM1 PLAUR PLXNC1 PRNP PROM1 PTGFRN PTPRC PTPRJ RHAG SELL SEMA4D SEMA7A SIGLEC1 SLAMF1 SLC44A1 TFRC THBD THY1 TLR1 TLR2 TLR4 TLR6 TLR8 TNFRSF10B TNFRSF4 TNFRSF8 TNFRSF9 TNFSF11 TNFSF8 TSPAN7 VCAM1

Column: pone.0121314.s003.xlsx-Table_C-CD; pone.0121314.s002.xlsx-Table_A-CD
Genes (217): ABCB1 ACE ADAM10 ADAM8 ADGRE2 ALCAM ALK ANPEP ATP1B3 BCAM BSG BST1 BST2 BTLA CCR4 CCR7 CD101 CD109 CD14 CD151 CD160 CD163 CD164 CD180 CD19 CD2 CD200 CD22 CD226 CD24 CD244 CD27 CD274 CD276 CD28 CD302 CD320 CD33 CD34 CD36 CD37 CD38 CD4 CD40 CD40LG CD44 CD46 CD47 CD48 CD5 CD53 CD55 CD58 CD59 CD6 CD63 CD68 CD69 CD7 CD70 CD72 CD74 CD80 CD82 CD83 CD84 CD86 CD93 CD96 CDCP1 CDH1 CDH2 CDH5 CEACAM6 CEACAM8 CR1 CR2 CSF1R CSF2RA CSF2RB CTLA4 CXCR1 CXCR3 CXCR5 DPP4 ENPEP ENPP3 ENTPD1 ERBB2 F11R F3 FAS FCAR FCER2 FCGR1A FCGR3B FCRL5 FGFR1 FGFR2 FGFR3 FGFR4 FLT3 FZD4 FZD9 GGT1 GP5 GP9 ICAM1 ICAM2 ICAM3 ICOSLG IFNGR1 IGF1R IGF2R IGSF8 IL12RB1 IL17RA IL18R1 IL1R2 IL2RB IL2RG IL3RA IL4R IL5RA IL6R IL6ST IL7R INSR ITGA1 ITGA2B ITGA5 ITGA6 ITGAE ITGAV ITGB1 ITGB2 ITGB3 ITGB4 JAG1 JAM2 KDR KIT KLRB1 L1CAM LAG3 LAIR1 LAMP1 LAMP2 LAMP3 LEPR LIFR LRP1 LY9 MCAM MELTF MME MRC1 MRC2 MSR1 MST1R MUC1 NCAM1 NCR3 NECTIN1 NECTIN2 NECTIN3 NRP1 NT5E PDCD1 PDCD1LG2 PECAM1 PLAUR PLXNC1 PRNP PROM1 PTGDR2 PTGFRN PTPRC PTPRJ PVR RHAG SELL SELP SELPLG SEMA4D SEMA7A SIGLEC1 SIGLEC5 SIGLEC6 SIGLEC7 SIRPB1 SIRPG SLAMF1 SLAMF7 SLC44A1 TFRC THBD THY1 TLR1 TLR2 TLR3 TLR4 TLR6 TLR8 TLR9 TNFRSF10B TNFRSF11A TNFRSF13B TNFRSF17 TNFRSF1A TNFRSF4 TNFRSF8 TNFRSF9 TNFSF11 TNFSF8 TSPAN7 VCAM1

Column: pone.0121314.s002.xlsx-Table_A-ENTREZ_gene_symbol
Caption: of 19% per cell type compared to classical protein identification strategies (Table D in **S1 File**)  Matrix of all proteins and their detection in the different cell types.Excel file containing 6 tables organized in different sheets. A. List of all proteins identified within the different cell types. B. Matrix of 1492 human proteins against 47 human cell types. C. Matrix of 1296 human proteins against 31 human cell types. D. Table containing the number of identified proteins of each cell type. E. Matrix with human surfaceome proteins and cells and their estimated relative quantities in log2 scale. F. Matrix with mouse surfaceome proteins and cells and their estimated relative quantities in log2 scale.(XLSX)  Click here for additional data file
Genes (1436): A2M A4GALT AARS1 ABCA1 ABCA2 ABCA5 ABCA7 ABCA8 ABCB1 ABCC1 ABCC2 ABCC4 ABCC5 ABI3BP ACAA1 ACE ACHE ACKR3 ACP2 ACTB ACTN1 ACTN4 ACVR1 ACVR2A ACVR2B ADAM10 ADAM12 ADAM15 ADAM17 ADAM19 ADAM22 ADAM8 ADAM9 ADAMTS15 ADAMTSL4 ADCY3 ADCY6 ADCY7 ADCY9 ADGRA2 ADGRA3 ADGRE2 ADGRE3 ADGRF1 ADGRF5 ADGRG1 ADGRG2 ADGRG6 ADGRL2 ADGRL4 ADORA1 ADRA2A ADRA2C ADRB2 AEBP1 AGPS AGRN AGTR1 AGTR2 AHSG AKAP11 ALCAM ALPL ALPP AMBP AMIGO1 AMIGO2 ANGPT1 ANGPTL1 ANGPTL2 ANGPTL4 ANO5 ANO6 ANO9 ANPEP ANTXR1 AOC3 APCDD1 APLF APLNR APLP1 APLP2 APMAP APOB APOD APOH AQP1 AREG ARSB ARSF ARSL ASAH1 ASIC1 ASPH ASPN ATF6B ATG9A ATL1 ATP1A1 ATP1A3 ATP1B1 ATP1B2 ATP1B3 ATP6AP1 ATP6V0A1 ATP6V0A2 ATRAID ATRN ATRX AXL B3GLCT B3GNT2 B4GALT3 B4GALT5 BACE1 BCAM BCAN BCHE BDNF BGN BIRC6 BMP1 BMPR2 BPNT2 BRI3BP BSCL2 BSG BST1 BST2 BTD BTLA BTN2A1 BTN3A3 C11orf24 C1QTNF2 C1orf159 C3 C4A C4BPA C4BPB C6orf120 CA12 CACHD1 CACNA2D1 CACNA2D2 CACNG6 CADM1 CADM2 CADM3 CADM4 CALCRL CALML5 CALR CALU CANT1 CANX CAPNS1 CASD1 CASP7 CCDC126 CCDC80 CCR4 CCR7 CCT4 CD101 CD109 CD14 CD151 CD160 CD163 CD164 CD180 CD19 CD1B CD1C CD1D CD2 CD200 CD200R1 CD22 CD226 CD244 CD27 CD274 CD276 CD28 CD302 CD33 CD34 CD36 CD37 CD38 CD3D CD3G CD4 CD40 CD40LG CD44 CD46 CD47 CD48 CD5 CD53 CD55 CD58 CD59 CD6 CD63 CD68 CD69 CD7 CD70 CD72 CD74 CD79A CD79B CD80 CD82 CD83 CD84 CD86 CD96 CDC50A CDC50B CDCP1 CDH1 CDH10 CDH11 CDH13 CDH15 CDH17 CDH19 CDH2 CDH3 CDH4 CDH5 CDH6 CDH8 CDH9 CDON CDSN CEACAM1 CEACAM6 CEACAM8 CELSR1 CELSR2 CELSR3 CEMIP2 CERCAM CERS2 CERS6 CES1 CFH CGN CHGA CHL1 CHPF2 CHRNA3 CHST11 CHST12 CHST3 CHST6 CHST7 CHSY3 CLCA2 CLCN2 CLCN6 CLDN12 CLDND1 CLEC12A CLEC14A CLEC1A CLEC1B CLEC2B CLEC2D CLEC5A CLMP CLN3 CLN5 CLPTM1 CLPTM1L CLTC CLU CMKLR1 CNNM2 CNNM3 CNNM4 CNR2 CNTFR CNTN1 CNTN3 CNTNAP1 CNTNAP2 COL11A1 COL12A1 COL14A1 COL1A1 COL1A2 COL26A1 COL2A1 COL3A1 COL5A1 COL5A2 COL5A3 COL6A1 COL6A2 COL6A3 COL6A5 COL6A6 COL7A1 COLEC12 COLGALT1 COLGALT2 CORIN CP CPD CPM CPQ CPVL CPZ CR1 CR2 CRB2 CREG1 CRELD2 CRIM1 CRLF1 CRLF2 CRTAP CSF1 CSF2RA CSF2RB CSPG4 CSPG5 CTNS CTSA CTSC CTSD CTSK CTSL CTSV CXADR CXCL16 CXCR1 CXCR3 CXCR5 CYBB CYSLTR1 CYTH1 DAG1 DBH DCBLD1 DCBLD2 DCHS1 DCN DCT DDR2 DGCR2 DISP2 DKK3 DMTF1 DMXL2 DNASE1L1 DNER DPEP1 DPP4 DPP7 DPY19L4 DSC2 DSG2 DYNC2H1 ECE1 EDEM3 EDNRA EEF1A1 EEF1D EFCAB14 EFEMP1 EFNA1 EFNA4 EFNA5 EFNB1 EFNB2 EFNB3 EGFR ELANE ELAPOR2 ELFN1 ELFN2 ELOVL4 ELOVL6 EMB EMC1 EMILIN1 EMILIN2 EMP1 EMP2 EMP3 ENG ENO1 ENPEP ENPP1 ENPP3 ENPP4 ENTPD1 ENTPD2 ENTPD7 ENTREP3 EOGT EPCAM EPDR1 EPHA1 EPHA2 EPHA3 EPHA4 EPHA5 EPHB1 EPHB2 EPHB3 EPHB4 EPX ERAP1 ERAP2 ERBB2 ERBB3 ERGIC2 ERLIN1 ERMP1 ERO1A ERO1B ESAM EVI2A EXOC4 EXTL2 EXTL3 F11R F13A1 F2 F2R F2RL3 F3 F5 FAM171A1 FAM171A2 FAM174A FAM174B FAM20B FAM234A FAM234B FAP FAS FAT1 FAT3 FAT4 FBLN2 FBN1 FBN2 FCAR FCER2 FCGR1A FCGR2A FCGR2B FCGR3A FCGR3B FCGRT FCRL2 FCRL3 FCRL5 FCRL6 FGA FGB FGFR1 FGFR2 FGFR3 FGFR4 FGFRL1 FGL2 FICD FKBP10 FKBP14 FKBP7 FKBP9 FKRP FKTN FLG2 FLNA FLRT1 FLRT2 FLT1 FLT3 FLT4 FN1 FNDC5 FOLR1 FRAS1 FREM2 FRRS1 FSTL1 FZD4 GAA GABRA2 GABRB3 GALNS GALNT1 GALNT11 GALNT17 GALNT5 GAPDH GAPDHS GBA1 GDF15 GDPD5 GFAP GFRA1 GFRA2 GGCX GGT1 GGT5 GGT7 GLA GLB1 GLCE GLG1 GLMP GLT8D1 GLT8D2 GMPPB GMPS GNPTAB GNPTG GNS GOLIM4 GOLM1 GOLM2 GP5 GPC1 GPC4 GPC5 GPI GPM6B GPNMB GPR107 GPR132 GPR155 GPR174 GPR176 GPR39 GPR65 GPRC5A GREM1 GRIA2 GRID1 GRIK3 GRN GUSB GXYLT1 GZMH HEG1 HEPACAM HEPACAM2 HEXA HEXB HFE HGSNAT HHIP HHLA2 HLA-A HLA-B HLA-C HLA-DPA1 HLA-DPB1 HLA-DQA1 HLA-DQA2 HLA-DQB1 HLA-DQB2 HLA-DRA HLA-DRB1 HLA-DRB3 HLA-DRB4 HLA-DRB5 HLA-E HLA-F HMCN1 HNRNPK HNRNPU HP HPX HS2ST1 HS6ST1 HSD11B1 HSD17B2 HSP90AA1 HSP90AB1 HSP90B1 HSPA13 HSPA8 HSPD1 HSPG2 HTR1D HTR2B HYAL2 HYOU1 ICAM1 ICAM2 ICAM3 ICAM5 ICOSLG IDH2 IFI30 IFNAR1 IFNAR2 IFNGR1 IGDCC4 IGF1R IGF2R IGFBP3 IGLON5 IGSF1 IGSF3 IGSF8 IKBIP IL10RA IL10RB IL13RA1 IL13RA2 IL17D IL17RA IL17RB IL17RD IL18R1 IL1R1 IL1R2 IL1RAP IL27RA IL2RA IL2RB IL2RG IL36R IL3RA IL4I1 IL4R IL5RA IL6ST IL7R INHBE INSR INTS12 ISLR ITFG1 ITGA1 ITGA10 ITGA11 ITGA2 ITGA2B ITGA3 ITGA4 ITGA5 ITGA6 ITGA7 ITGA8 ITGA9 ITGAE ITGAL ITGAM ITGAV ITGAX ITGB1 ITGB2 ITGB3 ITGB4 ITGB5 ITGB6 ITGB7 ITGB8 ITIH2 ITM2B ITPR1 ITPR3 ITPRIP JAG1 JAG2 JAM2 JAM3 JAML KCNA3 KCNE3 KCNH2 KCNK17 KIAA0319L KIAA1549 KIDINS220 KIR2DL3 KIR2DL5A KIR2DS1 KIR2DS4 KIR3DL1 KIRREL1 KIT KITLG KLRB1 KLRC1 KLRF1 KLRG1 KNG1 KRT1 L1CAM LAIR1 LAMA1 LAMA2 LAMA3 LAMA4 LAMA5 LAMB1 LAMB2 LAMB3 LAMC1 LAMC2 LAMP1 LAMP2 LAMP3 LDLR LEMD2 LEPR LGALS3BP LGMN LIFR LILRA1 LILRA5 LILRB1 LIPA LIPG LLGL1 LMAN2 LMAN2L LMBRD1 LMBRD2 LMF2 LMNA LNPEP LOX LOXL4 LPAR5 LRFN1 LRP1 LRP10 LRP11 LRP12 LRP1B LRP2 LRP4 LRP5 LRPAP1 LRRC15 LRRC25 LRRC32 LRRC4B LRRC8A LRRC8B LRRC8C LRRN1 LRRN4CL LSAMP LTB LTB4R LTBP1 LTBP3 LTBR LTF LUM LY6K LY75 LY9 LYPD3 LZTFL1 M6PR MAN2A1 MAN2A2 MAN2B1 MAN2B2 MARCKS MBTPS2 MCAM MCEMP1 MCOLN1 MDGA1 MEGF8 MELTF MERTK MET METTL9 MFAP3 MFAP3L MFAP4 MFAP5 MFGE8 MFNG MFSD8 MGAT4B MGAT5 MGAT5B MIA3 MICA MICB MILR1 MINPP1 MME MMGT1 MMP13 MMRN1 MOXD1 MPHOSPH9 MPO MPZ MPZL1 MPZL2 MR1 MRC1 MRC2 MRGPRF MS4A1 MSLN MSR1 MST1R MUC16 MUC4 MXRA5 MXRA8 MYH11 MYH9 MYL6B MYOF MYORG NAAA NAALADL2 NAGA NAGLU NAGPA NAV2 NCAM1 NCAM2 NCEH1 NCLN NCOR2 NCR3 NCSTN NECTIN1 NECTIN2 NECTIN3 NEGR1 NELL1 NEMP1 NEO1 NEU1 NFASC NID2 NKTR NLGN1 NLGN2 NLGN4X NMUR1 NOCT NOMO3 NOP56 NOTCH1 NOTCH2 NPC1 NPR1 NPR2 NPR3 NPTN NPTX1 NPTX2 NPY1R NRCAM NRP1 NRP2 NT5E NTM NTN3 NTNG1 NTRK1 NTRK2 NTRK3 NTSR1 NUP210 NXF2 NXPH4 OGFOD1 OGN OLFM1 OLFML2A OLFML2B OLFML3 OLR1 OPCML ORM1 OSCAR OSMR OSTM1 P2RX1 P2RX4 P2RX7 P2RY10 P2RY11 P2RY8 P3H1 P3H4 P4HA1 P4HA2 PA2G4 PACC1 PANX1 PARM1 PBXIP1 PCBP2 PCBP3 PCDH1 PCDH15 PCDH17 PCDH18 PCDH19 PCDH20 PCDH7 PCDH9 PCDHA10 PCDHA11 PCDHA6 PCDHGA12 PCDHGA8 PCDHGA9 PCDHGB1 PCDHGB4 PCDHGB5 PCDHGB7 PCDHGC3 PCDHGC5 PCYOX1 PDCD1 PDCD1LG2 PDE4B PDGFRA PDGFRB PEAR1 PECAM1 PFN1 PGAP1 PGAP6 PHB2 PI16 PIEZO1 PIEZO2 PIGG PIGN PIGS PIGT PILRA PKD2 PKHD1L1 PKM PLA2G3 PLA2R1 PLAT PLAU PLAUR PLBD1 PLBD2 PLD3 PLD4 PLOD1 PLOD2 PLOD3 PLP2 PLPP1 PLPP2 PLPP3 PLTP PLVAP PLXDC1 PLXNA1 PLXNA2 PLXNA3 PLXNA4 PLXNB1 PLXNB2 PLXNB3 PLXNC1 PLXND1 PMEL PMEPA1 PNPLA6 PODXL PODXL2 POFUT2 POFUT4 POGLUT3 POMK POMT1 POMT2 PON1 PON2 POPDC1 POSTN PPIA PPIAL4A PPIB PPM1L PPT1 PPT2 PRELP PRF1 PRG2 PRKCSH PRNP PROCR PROM1 PROM2 PRRC2C PRSS23 PRSS35 PSAP PSMD1 PTAFR PTBP1 PTCH1 PTGDR2 PTGER2 PTGER3 PTGFRN PTGIR PTGS2 PTK7 PTPRA PTPRB PTPRC PTPRD PTPRF PTPRG PTPRJ PTPRK PTPRM PTPRQ PTPRS PTPRZ1 PTTG1IP PVR PXDN QSOX1 QSOX2 RAB5C RAET1G RALY RAMP3 RCN1 RCN3 RECK RELL1 RERG RET RFNG RHBDF2 RNF13 RNF130 RNF149 ROBO1 ROR1 ROR2 RPL17 RPL18 RPL19 RPL21 RPL27A RPL28 RPL3 RPL32 RPL35 RPL35A RPL37A RPL9 RPLP2 RPN1 RPN2 RPS15A RPS23 RSL1D1 RTN4 RTN4R RYK RYR3 S1PR1 S1PR2 S1PR3 S1PR4 S1PR5 SCAP SCARA3 SCARA5 SCARB1 SCARB2 SCARF2 SCN2A SCN2B SCN4B SCN7A SCNN1D SDK1 SDK2 SEC22B SEL1L SEL1L3 SELL SELP SELPLG SEMA3A SEMA3C SEMA4A SEMA4B SEMA4C SEMA4D SEMA4F SEMA4G SEMA5A SEMA6B SEMA7A SERINC1 SERPINA1 SERPINA3 SERPINB2 SERPINE2 SERPINF1 SERPING1 SERPINH1 SERPINI1 SEZ6L2 SGCB SGCD SGCE SGCZ SIDT2 SIGLEC1 SIGLEC10 SIGLEC12 SIGLEC5 SIGLEC6 SIGLEC7 SIGLEC9 SIL1 SIRPA SIRPB1 SIRPG SLAMF1 SLAMF6 SLAMF7 SLC11A2 SLC12A2 SLC12A5 SLC12A6 SLC12A7 SLC12A9 SLC14A1 SLC15A2 SLC15A3 SLC15A4 SLC19A1 SLC19A2 SLC1A3 SLC1A4 SLC1A5 SLC22A16 SLC22A23 SLC22A4 SLC22A5 SLC23A2 SLC26A2 SLC26A5 SLC26A6 SLC29A1 SLC29A2 SLC29A4 SLC2A1 SLC2A13 SLC2A4 SLC2A5 SLC2A9 SLC36A4 SLC38A1 SLC38A12 SLC38A6 SLC38A9 SLC39A10 SLC39A14 SLC39A6 SLC39A8 SLC3A2 SLC43A1 SLC43A3 SLC44A1 SLC44A2 SLC44A5 SLC45A2 SLC45A4 SLC46A1 SLC4A2 SLC4A7 SLC5A1 SLC5A3 SLC60A1 SLC6A11 SLC6A14 SLC6A15 SLC6A2 SLC6A6 SLC6A8 SLC6A9 SLC7A1 SLC7A2 SLC7A5 SLC8A1 SLC8B1 SLC9A1 SLC9A7 SLC9A9 SLC9D1 SLCO2A1 SLCO3A1 SLCO4A1 SLCO4C1 SLIT2 SLIT3 SLITRK2 SLITRK3 SLITRK4 SLITRK6 SMO SMPD1 SMPDL3B SNRPD2 SORCS1 SORCS2 SORL1 SORT1 SPANXB1 SPPL2A SPPL2B SPRING1 SQOR SRSF3 SSR1 SSR2 ST14 ST3GAL1 ST3GAL4 ST3GAL5 ST3GAL6 ST6GALNAC3 ST8SIA4 STAB1 STEAP4 STIM1 STS STT3A STT3B SUCNR1 SUCO SULF1 SULF2 SUMF1 SUN1 SUN2 SUSD1 SUSD2 SUSD5 SV2A SYPL1 TACSTD2 TAGLN2 TBXA2R TCAF1 TCTN2 TEK TENM1 TENM2 TENM4 TF TFPI TFPI2 TFRC TGFB1 TGFBR2 TGFBR3 THBD THBS1 THBS2 THBS3 THSD1 THSD4 THSD7A THY1 TIE1 TIGIT TIMP1 TLL1 TLL2 TLR1 TLR2 TLR3 TLR4 TLR9 TM2D1 TM2D3 TM9SF1 TM9SF3 TMC7 TMED4 TMED7 TMED9 TMEFF1 TMEM106B TMEM106C TMEM131 TMEM131L TMEM132A TMEM132B TMEM132E TMEM156 TMEM179B TMEM181 TMEM200B TMEM245 TMEM248 TMEM25 TMEM259 TMEM26 TMEM63A TMEM63B TMEM63C TMEM87A TMEM87B TMEM9 TMEM94 TMIGD2 TMPRSS5 TMX3 TMX4 TNC TNFRSF11A TNFRSF11B TNFRSF13B TNFRSF14 TNFRSF17 TNFRSF1A TNFRSF21 TNFRSF25 TNFRSF8 TNFRSF9 TNFSF18 TNXB TOR1AIP1 TOR1AIP2 TOR1B TOR3A TPBG TPI1 TPP1 TPTE TRAP1 TRB TRHDE TRHR TRPC6 TRPV2 TSHR TSPAN1 TSPAN13 TSPAN14 TSPAN15 TSPAN18 TSPAN2 TSPAN3 TSPAN31 TSPAN33 TSPAN4 TSPAN6 TSPAN8 TSPAN9 TTC17 TTYH2 TTYH3 TUBA4A TUBB TUBB4B TUBB6 TXNDC15 TYR TYRO3 TYRP1 UBA1 UGGT1 UGGT2 UGT1A9 UGT8 ULBP2 ULBP3 UNC5A UNC5B UNC5C UQCRC2 UST VAMP5 VASN VCAM1 VCAN VDAC1 VDAC2 VEGFC VIM VIPR1 VNN1 VNN2 VSIR VSTM1 VSTM4 VTN VWF WDR13 WNT11 WNT5A WNT5B XRCC6 YBX1 YBX3 YWHAQ ZC3HAV1 ZDHHC23 ZDHHC5 ZNF844 ZP4

Column: pone.0121314.s002.xlsx-Table_B-CD
Genes (190): ABCB1 ACE ADAM10 ADAM8 ADGRE2 ALCAM ANPEP ATP1B3 BCAM BSG BST1 BST2 BTLA CCR4 CCR7 CD101 CD109 CD14 CD151 CD160 CD163 CD164 CD180 CD19 CD2 CD200 CD22 CD226 CD244 CD27 CD274 CD276 CD28 CD302 CD33 CD34 CD36 CD37 CD38 CD4 CD40 CD40LG CD44 CD47 CD48 CD5 CD53 CD55 CD58 CD59 CD6 CD63 CD68 CD69 CD7 CD70 CD72 CD74 CD80 CD82 CD83 CD84 CD86 CD96 CDCP1 CDH1 CDH2 CDH5 CEACAM6 CEACAM8 CR1 CR2 CSF2RA CSF2RB CXCR1 CXCR3 CXCR5 DPP4 ENPEP ENTPD1 ERBB2 F11R F3 FAS FCAR FCER2 FCGR1A FCGR3B FCRL5 FGFR1 FGFR2 FGFR3 FGFR4 FLT3 FZD4 GGT1 GP5 ICAM1 ICAM2 ICAM3 ICOSLG IFNGR1 IGF1R IGSF8 IL17RA IL18R1 IL1R2 IL2RB IL2RG IL3RA IL4R IL5RA IL6ST IL7R INSR ITGA1 ITGA2B ITGA5 ITGA6 ITGAE ITGAV ITGB1 ITGB2 ITGB3 ITGB4 JAG1 JAM2 KIT KLRB1 L1CAM LAIR1 LAMP1 LAMP2 LEPR LIFR LRP1 LY9 MCAM MELTF MME MRC1 MRC2 MSR1 MST1R NCAM1 NCR3 NECTIN1 NECTIN2 NECTIN3 NRP1 NT5E PDCD1 PDCD1LG2 PECAM1 PLAUR PLXNC1 PRNP PROM1 PTGDR2 PTPRC PTPRJ PVR SELL SELP SELPLG SEMA4D SEMA7A SIGLEC1 SIGLEC5 SIGLEC6 SIGLEC7 SIRPB1 SIRPG SLAMF1 SLAMF7 SLC44A1 TFRC THBD THY1 TLR1 TLR2 TLR4 TLR9 TNFRSF11A TNFRSF13B TNFRSF17 TNFRSF1A TNFRSF8 TNFRSF9 VCAM1
